Source: Rummagene, which extracts columns of genes from supplementary tables. Genes are given as human symbols even where the study used another organism, and not in the table's order.

Genes (308): AADAT, ABCC1, ABCD1, ACAA1, ACAA2, ACACA, ACACB, ACAD10, ACAD11, ACADL, ACADM, ACADS, ACADSB, ACADVL, ACAT1, ACAT2, ACBD4, ACBD5, ACBD6, ACBD7, ACLY, ACO2, ACOT1, ACOT11, ACOT12, ACOT13, ACOT2, ACOT4, ACOT6, ACOT7, ACOT8, ACOT9, ACOX1, ACOX2, ACOX3, ACOXL, ACSBG1, ACSBG2, ACSF2, ACSF3, ACSL1, ACSL3, ACSL4, ACSL5, ACSL6, ACSM3, ACSM6, ACSS1, ADH1A, ADH1B, ADH1C, ADH4, ADH5, ADH6, ADH7, ADIPOR2, ADSL, AKR1C3, ALAD, ALDH1A1, ALDH1B1, ALDH2, ALDH3A1, ALDH3A2, ALDH7A1, ALDH9A1, ALDOA, ALOX12, ALOX12B, ALOX15, ALOX15B, ALOX5, ALOX5AP, ALOXE3, AMACR, AOC3, APEX1, AQP7, AUH, AWAT1, BCKDHB, BLVRA, BMPR1B, BPHL, CA2, CA4, CA6, CBR1, CBR3, CBR4, CD1D, CD36, CEL, CIDEA, CPOX, CPT1A, CPT1B, CPT1C, CPT2, CRAT, CROT, CRYZ, CYP1A1, CYP1A2, CYP1B1, CYP2C19, CYP2C8, CYP2C9, CYP2J2, CYP2U1, CYP4A11, CYP4A22, CYP4B1, CYP4F11, CYP4F2, CYP4F22, CYP4F3, CYP4F8, CYP8B1, D2HGDH, DBI, DECR1, DECR2, DHCR24, DLD, DLST, DPEP1, DPEP2, DPEP3, ECH1, ECHS1, ECI1, ECI2, EHHADH, ELOVL1, ELOVL2, ELOVL3, ELOVL4, ELOVL5, ELOVL6, ELOVL7, ENO2, ENO3, EPHX1, EPHX2, ERP29, ETFDH, FAAH, FAAH2, FABP1, FABP2, FADS1, FADS2, FASN, FH, FMO1, G0S2, GABARAPL1, GAD2, GAPDHS, GCDH, GGT1, GGT5, GLUL, GPD1, GPD2, GPX1, GPX2, GPX4, GRHPR, GSTZ1, H2AZ1, HACD1, HACD2, HACD3, HACD4, HACL1, HADH, HADHA, HADHB, HAO2, HCCS, HIBCH, HMGCL, HMGCS1, HMGCS2, HPGD, HPGDS, HSD17B10, HSD17B11, HSD17B12, HSD17B3, HSD17B4, HSD17B7, HSD17B8, HSDL2, HSP90AA1, HSPH1, HTD2, IDH1, IDH3B, IDH3G, IDI1, IL4I1, INMT, KMT5A, LDHA, LGALS1, LTA4H, LTC4S, MAOA, MAPKAPK2, MCAT, MCEE, MDH1, MDH2, ME1, MECR, METAP1, MGLL, MID1IP1, MIF, MIX23, MLYCD, MMAA, MMUT, MORC2, NBN, NCAPH2, NDUFAB1, NSDHL, NTHL1, NUDT19, NUDT7, ODC1, OLAH, OSTC, PCBD1, PCCA, PCCB, PCTP, PDHA1, PDHB, PECR, PHYH, PLA2G4A, PON1, PON2, PON3, PPARA, PPARD, PPT1, PPT2, PRDX6, PRKAA2, PRKAB2, PRKAG2, PRXL2B, PSME1, PTGDS, PTGES, PTGES2, PTGES3, PTGIS, PTGR1, PTGR2, PTGS1, PTGS2, PTPRG, PTS, RAP1GDS1, RDH11, RDH16, REEP6, RETSAT, RXRA, S100A10, SCD, SCD5, SCP2, SDHA, SDHC, SDHD, SERINC1, SLC22A5, SLC25A1, SLC25A17, SLC25A20, SLC27A2, SLC27A3, SMS, SUCLA2, SUCLG1, SUCLG2, TBXAS1, TDO2, TECR, TECRL, THEM4, THEM5, THRSP, TP53INP2, UBE2L6, UGDH, UROD, UROS, VNN1, YWHAH
Column: peerj-11-14622-s002.xlsx-Table_S1-Table_S1_Fatty_acid_metabolism-related_genes_and_the_common_genes_in_TCGA_and_GEO_cohorts
Caption: FAM pathways, and then 137 common genes in TCGA and GEO cohorts were identified (**Table S1**)  Supplemental Tables  Click here for additional data file

Genes (137): ABCC1, ABCD1, ACAA1, ACAA2, ACACA, ACADL, ACADM, ACADS, ACADSB, ACAT1, ACLY, ACO2, ACOT7, ACOT8, ACOT9, ACOXL, ACSBG1, ACSBG2, ACSL1, ACSL3, ACSL4, ACSL6, ACSM3, ADH1A, ADH1B, ADH6, ADSL, AKR1C3, ALDH1B1, ALDH2, ALDH3A1, ALDOA, ALOX12, ALOX15, ALOX15B, APEX1, AQP7, BCKDHB, BLVRA, CA2, CA4, CBR1, CBR3, CD1D, CD36, CEL, CPT2, CYP1A2, CYP1B1, CYP2C19, CYP2C8, CYP2C9, CYP4A11, CYP4B1, CYP4F2, DPEP1, ECHS1, EHHADH, ELOVL1, ELOVL2, ELOVL4, ELOVL5, ENO3, EPHX1, EPHX2, ETFDH, FADS1, FADS2, FASN, FMO1, G0S2, GCDH, GLUL, GPD1, GPD2, GPX1, GPX2, GPX4, GRHPR, GSTZ1, HAO2, HMGCL, HMGCS1, HMGCS2, HSD17B3, HSP90AA1, HSPH1, IDH3B, IDH3G, IDI1, LGALS1, LTA4H, MAPKAPK2, MDH1, MDH2, ME1, MECR, METAP1, MID1IP1, MIF, MLYCD, MORC2, NBN, NCAPH2, NSDHL, ODC1, OLAH, PON1, PON2, PON3, PPARD, PPT1, PPT2, PRKAA2, PRKAB2, PSME1, PTGES, PTGES2, PTGES3, PTGIS, PTGS2, PTPRG, RDH16, S100A10, SCD, SCP2, SDHC, SLC22A5, SLC25A1, SLC27A2, SLC27A3, SMS, TDO2, UGDH, UROS, VNN1, YWHAH
Column: peerj-11-14622-s002.xlsx-Table_S1-Unnamed_1
Caption: FAM pathways, and then 137 common genes in TCGA and GEO cohorts were identified (**Table S1**)  Supplemental Tables  Click here for additional data file

Genes (9): ACACA, ACADS, ACAT1, ADSL, ELOVL1, GAPDH, S100A10, SMS, UGDH
Column: peerj-11-14622-s002.xlsx-Table_S2-Table_S2_The_primes_used_in_the_study
Caption: FAM pathways, and then 137 common genes in TCGA and GEO cohorts were identified (**Table S1**)  Supplemental Tables  Click here for additional data file

Genes (170): AADAT, ABCC1, ABCD1, ACAA1, ACAA2, ACACA, ACAD11, ACADL, ACADM, ACADS, ACADSB, ACAT1, ACBD6, ACBD7, ACLY, ACO2, ACOT12, ACOT7, ACOT8, ACOT9, ACOXL, ACSBG1, ACSBG2, ACSL1, ACSL3, ACSL4, ACSL6, ACSM3, ACSM6, ACSS1, ADH1A, ADH1B, ADH1C, ADH4, ADH6, ADSL, AKR1C3, ALDH1B1, ALDH2, ALDH3A1, ALDOA, ALOX12, ALOX15, ALOX15B, APEX1, AQP7, BCKDHB, BLVRA, CA2, CA4, CBR1, CBR3, CD1D, CD36, CEL, CPT1B, CPT1C, CPT2, CYP1A2, CYP1B1, CYP2C19, CYP2C8, CYP2C9, CYP4A11, CYP4A22, CYP4B1, CYP4F2, CYP8B1, D2HGDH, DPEP1, ECHS1, EHHADH, ELOVL1, ELOVL2, ELOVL3, ELOVL4, ELOVL5, ENO3, EPHX1, EPHX2, ETFDH, FADS1, FADS2, FASN, FMO1, G0S2, GCDH, GGT5, GLUL, GPD1, GPD2, GPX1, GPX2, GPX4, GRHPR, GSTZ1, H2AZ1, HACD2, HACD3, HAO2, HMGCL, HMGCS1, HMGCS2, HSD17B3, HSD17B7, HSP90AA1, HSPH1, HTD2, IDH3B, IDH3G, IDI1, IL4I1, INMT, KMT5A, LGALS1, LTA4H, MAPKAPK2, MDH1, MDH2, ME1, MECR, METAP1, MID1IP1, MIF, MLYCD, MMAA, MMUT, MORC2, NBN, NCAPH2, NSDHL, NUDT19, ODC1, OLAH, PON1, PON2, PON3, PPARD, PPT1, PPT2, PRKAA2, PRKAB2, PRXL2B, PSME1, PTGES, PTGES2, PTGES3, PTGIS, PTGR2, PTGS2, PTPRG, RDH16, S100A10, SCD, SCP2, SDHC, SLC22A5, SLC25A1, SLC27A2, SLC27A3, SMS, TDO2, TECR, THEM4, THEM5, THRSP, UGDH, UROS, VNN1, YWHAH
Column: peerj-11-14622-s002.xlsx-Table_S3-Table_S3_Differential_expressed_fatty_acid_metabolism-related_genes_in_TCGA_database
Caption: FAM pathways, and then 137 common genes in TCGA and GEO cohorts were identified (**Table S1**)  Supplemental Tables  Click here for additional data file

Genes (42): ABCC1, ACACA, ACADS, ACAT1, ACLY, ACOT7, ACOT8, ACOT9, ACSL3, ADH1A, ADH1B, ADSL, AKR1C3, ALDH2, ALDOA, APEX1, CYP2C9, ECHS1, ELOVL1, GCDH, GPD2, GRHPR, HMGCS2, HSP90AA1, HSPH1, MAPKAPK2, ME1, METAP1, MID1IP1, MORC2, NBN, NCAPH2, ODC1, PON1, PON3, PPT1, PTGES3, RDH16, S100A10, SMS, UGDH, YWHAH
Column: peerj-11-14622-s002.xlsx-Table_S4-Table_S4_Overall_survival-related_genes
Caption: FAM pathways, and then 137 common genes in TCGA and GEO cohorts were identified (**Table S1**)  Supplemental Tables  Click here for additional data file

Genes (12): ACACA, ACADS, ACAT1, ADSL, CYP2C9, ELOVL1, HSP90AA1, ME1, PON1, S100A10, SMS, UGDH
Column: peerj-11-14622-s002.xlsx-Table_S5-Table_S5_Genes_used_to_build_the_prediction_model
Caption: FAM pathways, and then 137 common genes in TCGA and GEO cohorts were identified (**Table S1**)  Supplemental Tables  Click here for additional data file

Paper: PMC9828273
